Source: Rummagene, which extracts columns of genes from supplementary tables. Genes are given as human symbols even where the study used another organism, and not in the table's order.

Genes (116): NRG3, NOX1, CYP7B1, SLIT3, PELI2, TBC1D4, FBXL17, SUSD3, CSPP1, CERS6, SRGAP1, NCOA6, CCDC88C, NR3C2, CTNNA3, FYB2, NLGN1, PRKCE, GPC5, MLLT1, MSRB3, IQCJ-SCHIP1, UGGT2, DLG2, SLC15A1, CACNA2D2, PTPRN2, CCDC39, SEMA6A, CNTLN, TBC1D5, ETV4, RALA, YAE1, MACF1, GON4L, MIPEP, ANXA5, LSAMP, USH2A, MTFR1, TMEM132B, NLGN4X, RPRD2, DAB2IP, MYH14, PPP3CA, RABGAP1, EPC2, SUCLA2, PLCB1, EIF2B5, KCNT2, SMOX, UBAC2, PARD3, AGBL4, ZNF343, CSMD2, CCR2, CDH18, PLXNA4, DMD, AFDN, PCCA, LRP1B, PTPRK, CSMD1, TMEM63C, ANKEF1, ROBO1, EPHA6, RSPO2, ACBD6, CREB3L1, EMCN, EYS, AFF3, RUNX1, PLCL2, TANC2, MTUS2, PCDH15, CDH4, MORC4, GPC6, LRFN2, VEZT, PLPP4, SLC12A8, FOXP2, ABCA3, GALNT17, MCF2L, ZNF385D, AFF2, ARHGEF10L, TRDN, DNAH5, PLCH1, SFRP4, ADAM12, ADD3, PRKN, ARB2A, ABHD6, CFAP54, SLIT2, KCNH1, CAPN14, RIMKLB, PTCHD4, IFT54, PTPRD, C14orf132, DOCK4
Column: 401_2024_2812_MOESM3_ESM.xlsx-Supplementary_Table_2-gene1

Paper: PMC11464609
